Paper: PMC13126934
Source: Rummagene, which extracts columns of genes from supplementary tables. Genes are given as human symbols even where the study used another organism, and not in the table's order.

Column: v1.xml-Table_1-Parameters
Genes (11): PTPN11 NF1 ASXL1 KIT JAK2 NPM1 WT1 IDH1 IDH2 DNMT3A RUNX1
